Paper: PMC5726923
Source: Rummagene, which extracts columns of genes from supplementary tables. Genes are given as human symbols even where the study used another organism, and not in the table's order.

Column: v1.xml-Table_2-Genesnearby
Genes (9): ARHGAP20, CREBL2, ENPP2, FAT1, KDR, LRRIQ3, NPY, SEMA6D, SH3BP4
